Paper: PMC4072843
Source: Rummagene, which extracts columns of genes from supplementary tables. Genes are given as human symbols even where the study used another organism, and not in the table's order.

Column: 1479-5876-12-173-S1.doc-0-Supplementary_Table_1_Primers_used_for_PCR_and_sequencing; 1479-5876-12-173.pdf-1-Ensembl_number
Caption: panel including 30 causal genes that most frequently affected in patients with HCM (Table **1**)  Additional file 1: Table S1Primers used for PCR and sequencing, Table S2. Variant Caller Parameter Settings, Table S3. Patient Characteristics  Click here for file
Genes (30): ACTC1, ACTN2, ANKRD1, CALR3, CASQ2, CAV3, CSRP3, FXN, GLA, JPH2, LAMP2, LDB3, LMO4, MYBPC3, MYH6, MYH7, MYL2, MYL3, MYLK2, MYOZ2, NEXN, PLN, PRKAG2, RYR2, TCAP, TNNC1, TNNI3, TNNT2, TPM1, VCL

Column: 1479-5876-12-173.pdf-5-Unnamed_0
Genes (7): ACTC1, ACTN2, JPH2, MYBPC3, MYH7, MYOZ2, PRKAG2
